Paper: PMC10015828
Source: Rummagene, which extracts columns of genes from supplementary tables. Genes are given as human symbols even where the study used another organism, and not in the table's order.

Column: 10020_2023_Article_628.nxml--E3_ligase
Caption: Therefore, a well-regulated NEDD4-**1**  The target substrates of NEDD4 E3 ubiquitin ligases in the autophagic process in cancer cellsNEDD4-1VPS34 (+) Beclin-1 (+)LC3-I (+)SQSTM1 (+)LowNEDD4LSMURF1WWP1WWP2
Genes (5): SMURF1, NEDD4L, NEDD4, WWP1, WWP2
